Paper: PMC12501311
Source: Rummagene, which extracts columns of genes from supplementary tables. Genes are given as human symbols even where the study used another organism, and not in the table's order.

Column: 41598_2025_16350_MOESM2_ESM.xlsx-300BCG_in-vivo-Unnamed_3; 41598_2025_16350_MOESM2_ESM.xlsx-300BCG_in-vivo_2-Unnamed_3
Genes (7): IFNG IFNGR1 IFNGR2 IL12A IL12B IL12RB1 IL12RB2
